Paper: PMC9389017 (part 2 of 2)
Source: Rummagene, which extracts columns of genes from supplementary tables. Genes are given as human symbols even where the study used another organism, and not in the table's order.

Column: Table_5.xlsx-string_database_result-node2
Caption: pyroptosis-related genes, including 1381 nodes, and 40855 edges, was obtained using the STRING database (**Table S5**)  SRTING result in detail  Click here for additional data file
Genes (1315): FGF2, HIP1, HSD11B1, SLC25A22, NASP, KRT18, DOK1, RAD50, MCFD2, SRSF2, PIK3CB, GJC2, SNW1, CCN4, RYR1, XPO1, PSEN2, RACK1, SGO2, ERBB3, CAV1, EVL, PRDX6, DCD, LEMD3, TP73, UBE4B, ROBO3, NSD3, POU2F1, HYOU1, CDK11B, TRADD, KRT82, PIK3R1, PRKAR1A, TSG101, SRC, PPP1CA, BRAF, PDGFRA, BCAP31, BCL2, PARP10, LAS1L, BIRC6, SNAPIN, AKAP9, MKI67, FBXO6, KIFC3, IL16, RBX1, HNRNPK, TPST2, SFN, KRT10, SOCS1, RALBP1, DSP, IGFBP5, ENO1, ZBTB33, CDKN1A, CHUK, HBB, GMNN, NOP56, ABCF2, RUVBL2, RASA1, MBP, KRTAP10-9, TXN, SERTAD3, ELAVL1, MDM2, MAP3K14, ZNF598, PALM2AKAP2, CACYBP, TOP1, RAC1, VDAC3, SH2D2A, MSH2, TEKT2, P4HB, DDX3X, BTRC, EFNB1, RPL13, LTK, HSPA1A, KRT79, KMO, SH3KBP1, TWF1, APOA4, PLXNB1, HSPA9, USO1, RPL7, LMNA, IKBKB, HNRNPM, TFRC, STAT1, ATG16L1, GCN1, PTPRS, CASP14, CDK2, AKT1, SOS2, CASP1, NLRP12, GATA6, RPA3, SYK, RAP1A, COXFA4, PSEN1, EFTUD2, LNX1, CD2AP, PELO, KRT72, MLF2, RAB11A, RAPGEF1, OTUB1, RYR2, CEBPZ, RANBP9, NSUN2, PAK1, APPBP2, CST3, PPM1A, SOX2, CHKB, GOLGB1, METTL14, CKAP4, ARG1, PDE4D, RHPN1, APOA1, KRT17, PNKP, KRT8, AGO2, TRIM27, TMPRSS2, NCLN, RPL3, API5, BCL10, CD22, ETF1, ABL2, PSMB1, WAS, CAD, SAFB2, LYN, S100A10, HMGB2, NOD1, SNCA, COPS5, ZZZ3, F7, FCGR2A, DICER1, ITGB2, AP4E1, TELO2, HGS, TUBA4A, ITGA4, BMI1, PTPRJ, GSDME, ITCH, CARD8, ESR1, SH2B3, NUP107, KRT86, LRRK1, HSPE1, SERPING1, EWSR1, DGKG, UFL1, RPL10, ATP4B, TUBB4A, ALDOA, PLD2, PPARG, ADD1, GRB10, H1-2, MAP1LC3A, UBXN1, DCN, TNIK, NLRC4, CARD9, KRT13, UCHL5, CCND1, DNAJA1, IFI16, SH3BP1, APOE, HSPA8, EGFR, TTC23, TFPI, CDC5L, HNRNPA1, AURKA, DNM2, OR3A2, PTCH1, PLAG1, TNPO1, GRIP1, TUFM, GSK3A, BCR, USP2, PPBP, TEK, NLRP6, RPLP2, CABLES1, HPRT1, ENPP2, LRP1, TPD52, BLM, PHRF1, UBASH3B, RPL4, PTEN, PSIP1, MIA2, YWHAB, ZIC1, RBBP4, IL1RAP, SHANK2, NUMB, MTDH, CBX1, KRT85, SYNE4, LZTS2, UNC119, SPTLC1, DHX33, PSMA1, CEP170, GBF1, MYL3, IL6, MIER1, H2BC11, NCK1, MS4A3, APP, EIF4B, QDPR, INPPL1, TRAF6, LUC7L3, MAPK1, NES, GRAP2, EEF2, IQGAP1, GNA13, S100A4, DMWD, CFB, ACTC1, ITGAL, UGGT1, EIF2S3, IKBKE, PDS5A, TNFRSF10B, TRIM38, MCM3, RNF2, CASP6, CASP8, RIF1, HSPB1, F12, AHSG, THBS1, SIRT7, ALDH3A2, LTN1, AR, KIAA0232, RING1, NCOA3, PDLIM7, PPP2CA, SNRPA1, PPP5C, UMPS, NLRP2, NAIP, KRT16, SCYL2, RPS6, KRT83, SPARCL1, PKIA, PRKCB, SSRP1, KRT40, ATP5F1A, VAV3, ZDHHC17, FLII, PFKP, PPP1R18, DNAJA3, UNG, STIP1, IRAK1, BIRC7, PARK7, RPA2, SSR4, SETX, RPL17, TUBGCP4, TRIM23, MTNR1B, LONP1, STAT5B, CTTN, PTPRK, ITGB1, RPL6, CFD, FASLG, RPL7A, DYRK1A, ATN1, STOM, KRT6A, C1QC, RPS19, FXR1, USP9X, PCBP1, GRB2, PRPF8, FHL2, DCTN1, TPM3, CRYAB, CCN1, WAC, PER1, FBXO7, SAMHD1, IRS2, RFC1, RAF1, ATP1A1, CRB1, BCL2L10, CUL4B, DDX5, RNF123, MEOX2, AMOT, RGS2, UCHL1, HIF1A, CUL2, TBK1, CALR, PLA2G4A, APOC3, NUP153, SYNCRIP, PTK2B, ACTB, ZNF426, PTPN7, PCDH1, PPIB, BCAR1, OLFM4, AGR2, FBXW11, OR2T6, SGF29, CYTH4, CRK, TNFSF9, ARHGDIA, GSDMD, SSBP1, JARID2, KCNA3, KRT3, KHDRBS1, RPS27, ZAP70, CEBPB, H2BC12, H3C12, CAMK2A, LPA, RPS10, STUB1, CLPP, CAMK2D, PABPC1, IGFBP3, DERL1, SHC3, FKBP5, CASP3, FBXW7, APAF1, NTPCR, HTT, EIF3K, RHOU, SKIC2, HADHB, STAU1, FYN, CDH1, RNF6, NUDCD3, EZR, MYO1D, MAPT, PIAS1, MAX, SUGP2, BCAR3, GYS1, PYCARD, GSK3B, CALM2, STRAP, CREBBP, CD37, ANXA1, NOLC1, BCL2L1, H2AC8, ASAP1, EXOC5, XRCC6, SCAF11, MAPK14, CDC37, PIK3CA, GK, HMGB1, MAPK13, ECPAS, ATP2A2, PLS3, SUV39H2, SNAP25, NXF1, GARIN5B, NTRK1, KRT15, CASP9, WWP2, DONSON, AIM2, PPP2R2A, CSF3R, EED, PALB2, HRAS, CCDC8, CLTC, PRDX1, GRB14, CAMK2G, TSPAN12, ITGA2, CUL3, MCM4, ITIH2, SERPINB4, TPP1, LRPPRC, BECN1, SOCS7, SRF, SMC3, HSPA4, PLA2G4B, SYN1, MCM2, FMOD, CDC42, EHMT2, SEC61A1, TAF15, YBX1, KCNN3, LCK, CDK14, TTPAL, SYNE1, EGLN3, PPP2R1A, YWHAG, PTK2, CSNK2A1, UBR2, CDK9, FARSA, DHRS2, RPS3, H2AX, SLTM, BIRC5, PPP2CB, TCHP, PXN, PAK2, STT3A, PRDX2, RPL37A, KRT77, MALT1, PTPRG, TOMM22, PTPN5, SEC16A, HAT1, PRKCE, HNRNPD, ARFIP2, KCNQ1, MARCKS, CDK18, NUP85, KIF11, ARRB2, BAG3, NPHS1, PRTN3, HLA-B, MYO1B, HDAC2, SERPINE1, MMS19, PRSS3, MAGED2, RAP1GAP, DDB1, CD82, ITIH1, DCC, CASP2, SHARPIN, TCOF1, UBC, HSPB2, TECR, RBM39, CAND1, KRT73, MAP1LC3B, SUGT1, TRAF1, KPNB1, KRT7, PDZRN4, KRT80, IBTK, THRAP3, ATP5F1C, LDB3, CREB1, HNRNPC, HCFC1, PDIA6, HSPB8, ARRB1, ATIC, NEDD4, KRT4, PSME3, MDC1, GOLM1, PICALM, PRKAR1B, ZSCAN12, TFAP2A, LRIF1, RPL13A, SACS, AP3S1, NFE2L2, RAB18, PARP1, RFC3, PIK3CG, SOCS5, SRSF3, PEG3, DDX18, NFAT5, EXOC8, CSK, ATP2B1, MRM3, SOS1, TOP2A, SMC2, NDN, KIT, PCYT1A, HNRNPU, RC3H2, TAB1, GPX4, YWHAZ, SHMT2, AGTR1, STK24, TSC22D1, NLRP3, STAT5A, WDR6, MYCBP, MCL1, CHMP4B, HTR3A, MAP3K7, TSPO2, CDK11A, ARL1, MRE11, RPS8, TUBGCP2, NELL1, IL18, PPME1, HSPD1, PKN2, FLNA, CDC73, LRRK2, PRKD1, HNRNPA2B1, DUSP18, UBE2N, MYO6, RBBP7, UHRF1, SPATA31A7, PHF14, PAG1, KCNA5, ILF2, CFTR, SLC25A13, TNIP1, FADD, PRKDC, TRIM41, UPF1, IL37, CNMD, CLU, EIF3E, HCK, IRGM, RPS3A, PTGES3, ARAF, TAB3, FN1, CUL5, SLA2, GRIN1, RIPK1, GJA5, F2, TUBG1, ITGB5, LAMP1, IRS4, NUMBL, MAPK3, BIRC2, TNFRSF1A, UQCRC2, LAT, QTRT2, SACK1C, TGFBR1, TRIM29, NF1, KRT9, CCAR2, H2AC18, IPO7, PRKCD, MCM7, NUCLEOLIN, PLCG2, ATM, CHTF18, PKP3, PDE4B, IFT57, PRKN, RNF31, NDRG1, LAX1, ANXA7, BGN, AXL, GAB1, GRIPAP1, TMSB4X, KRT5, NTMT1, FMR1, YARS1, GRIN2B, BAG6, SEC13, KDM1A, ILKAP, STRA6, H2BC3, ALOX5, RPL11, DDX39A, NR2C2, LACTB, VCP, GAPDH, NCAM1, RHOA, FOS, SPATA2, TMX4, RPL34, RPS20, UBA52, HABP4, AKT2, NR3C1, FGR, CNP, CREB3L1, BMX, SH3GL3, HSPA5, MAPK8, PES1, CHST2, G3BP1, PLEKHA4, ERBB2, MAP4K1, VDAC2, EIF4G2, STK4, COPA, ABCA12, PITPNA, CCDC88A, ABL1, AP2S1, TLR4, UBR5, TXLNB, TTN, CDCP1, KLK3, GAB2, PPP2R5E, TNF, BRCA1, CFL1, ATP5F1B, IL1B, ATXN2, NTRK2, PIP5K1A, NUP93, HUWE1, ARPC5, H4C6, CP, RCC2, PDLIM5, PDCD6IP, RFC5, SF1, PDE4DIP, MAP2K2, EPB41, ARNT, EMD, CDK15, PTPRR, NDUFS3, KRT1, PPP3CA, DDX19B, BBC3, GMEB1, SLC39A9, ST6GALNAC4, MMP12, VTN, TAMM41, MYL12A, TJP1, PTPRC, SERPINA1, CHD3, GAS7, INPP5D, LRRC59, GPR42, EEF1A1, DNAAF5, RPS13, TRAF3, RPS18, SMARCE1, GRN, TPM1, PTPN11, SLC25A5, AP2M1, DISC1, TNIP2, DCPS, UBR1, PYDC2, SMC1A, DMD, DDX50, CUL4A, CHD4, NUCB2, ITGB4, MRPS5, SLC9A8, ERRFI1, ELN, SPAST, CALU, PEBP1, VAC14, DPF2, CAST, EHD4, TNFAIP3, COPS6, EIF3I, KRT2, KIAA2013, YWHAH, EIF5B, HCLS1, PTMA, KLF2, MEPCE, H1-4, COG6, CBL, PARP2, RBBP6, HNRNPH1, PHC3, RC3H1, SPP1, VASP, APOC1, SH3GL2, OR8D2, SUZ12, GSDMA, KRT14, SMURF1, CCDC120, WRNIP1, CSF2RB, ARHGEF2, CSTA, DAPK1, SERBP1, RBCK1, KCNMA1, TP53, MACF1, MEFV, NEK4, USHBP1, PECAM1, NOD2, MAP3K3, PIM1, CTSL, DOK4, NOS1, ZUP1, SRPRB, C1QA, MAP4, TRIM25, STXBP1, CISH, SMARCA5, PRPH, VAV1, MYH9, TIAM1, PRPF40A, PTP4A1, HNRNPL, POP1, TPM4, HNRNPF, ZNF638, KRT6C, TRAF4, TLN2, NLRP5, RPA1, ZBTB16, SCN5A, IDH1, ERBB4, DRD2, GRID1, KEAP1, TCP1, SLC1A5, MAPK6, ZNF292, ANXA2, MYL4, SCARB2, FAF1, U2AF2, DEPDC1B, YWHAE, CNOT1, TFCP2, SNRNP200, PLEKHA7, CYLD, RFC4, JAK1, RGS16, XDH, SLC25A1, BANF1, CRKL, NDUFS1, VDAC1, EXOC6, SMARCD1, TGFA, XRCC5, BMPR2, RANBP3, TUBB4B, PSMC5, CALM1, MSH6, PDGFRB, CTNNB1, H3-4, TFAP2C, SPTAN1, SRPK1, EIF6, LMNB1, ACTN4, KRTAP10-8, EEF1B2, KRAS, ST13, GRK2, MBD3, RPL23, IMMT, TIRAP, MYO1C, PSMA7, SP1, PKN1, TRIM14, FLT1, THOP1, SPEN, TUBA1A, PIN4, PUS1, HSCB, GKAP1, RPLP1, TNS3, OTUD7B, GJB1, MCM5, MOV10, ELANE, TFE3, VCAM1, APOA2, SFPQ, U2AF1, UBQLN2, LUC7L2, STAT3, PML, NIP7, ALB, GNAS, GABBR1, PDPK1, C1orf216, LARP7, KRT6B, ABRAXAS2, CHD5, JUN, SNRPD2, RPS27A, HPX, NMT1, HEXIM1, CSRP2, DEDD, TANK, PANX1, FGA, NPM1, YWHAQ, AKAP7, PIK3R3, JAK2, RASGRP3, CHTF8, KIAA1217, CDK1, CARD11, ABCE1, IMPDH2, PLEC, RET, APEX1, CUL1, LDOC1, KLF16, RESF1, XIAP, BAX, ICAM1, MYC, EPHA1, FAS, CDC42EP3, TGFB1, SVIL, HDAC1, TICAM1, BCAT1, ZBTB38, BIRC3, MLH1, PIN1, MAVS, RPS12, HUS1, SNRNP70, PLD1, AMPD3, TTR, CASP4, IKBIP, ZP2, MAP4K5, SPICE1, DYNLL1, BTK, RAB5A, CREB3, RIGI, RIPK2, MFF, APH1A, PLA2G4F, HSD17B10, MCM6, MET, RPS24, E2F8, TNFSF10, SERPINB9, NUCB1, RPL22, PKM, RPS4X, TERF2, KLC4, CFLAR, EREG, TBCD, RRAD, IDH3B, TLR2, MDM4, H1-5, ATG4D, GOT1, PLAUR, DTNBP1, NCAPH2, IGFBP2, KRT78, RB1, GABARAPL2, CAPN1, GRB7, DDIT4, RANBP2, RRP1B, APC, SF3B1, EZH2, SRSF7, RCN2, ZC3HAV1, KRT81, APOC2, FIS1, LAPTM4B, H3C13, CREB3L2, HDAC7, IKBKG, RNF34, GPS1, CDC45, SMURF2, GFAP, MFHAS1, KRT74, BUB3, SLC25A3, RAB7A, ARC, EIF2S1, AGER, GZMB, TSEN34, DNAJA2, DNM1, IFT54, FUS, OBSL1, RPL15, ILK, KRT71, AP2B1, PRKACA, MAPK9, TMED2, IL6ST, GPATCH4, PRKCA, NLRP7, NSF, DYNC1LI1, CDK5, CASP7, H1-1, HSP90AB1, HSP90AA1, UBB, MYLK3, LGALS1, SNX1, MAP2K1, PHB1, LCP2, GSDMB, MMP14, CLTA, NNMT, SRRM1, OPTN, EP300, SRP72, CBX3, TXNDC2, EPS15, DDX24, VIRMA, PSMD2, TXNIP, CYTH2, LIG3, SEC24B, ABI2, GRIA1, CNBP, PTPN12, PCNA, GSN, NIN, EIF2AK2, SH3BP5, TMX2, KRT34, IPO8, PIK3R2, KRT19, COPE, GNAI2, FCF1, UGDH, USP50, NEK7, TNK2, PNO1, PLCG1, VAPA, PRNP, GRIA4, ITK, EIF3M, SPEF2, UBE2M, CYTIP, APBB1, NCKAP1L, CASP5, CROT, BID, FBL, HDGF, ESR2, SHC1, PTBP1, CD53, ACSL5, TRAF2, CLDN7, DNTT, EIF3B, DNAJC11, SORBS3, NEFL, ANXA6, SQSTM1, SEMA4C, RPL38, HBA1, MYL6, HDAC6, STYX, PTPRB, DOK2, APBB1IP, HMGN2, RECQL4, BLK, MMP13, TUBB, ABCA6, CANX, PPP1R12C, EIF4A3, UCP2, NLRP1, CFH, HP, VIM, PTPN6, CASP10, PRKCZ, IL13RA2, TAB2, ARF6
